Paper: PMC11344779
Source: Rummagene, which extracts columns of genes from supplementary tables. Genes are given as human symbols even where the study used another organism, and not in the table's order.

Column: 41467_2024_Article_51218.nxml-Table_1-Peptide_Name
Genes (6): C2, C3, C4A, C5, C6, C7
